Paper: PMC10986098
Source: Rummagene, which extracts columns of genes from supplementary tables. Genes are given as human symbols even where the study used another organism, and not in the table's order.

Column: 13148_2024_1656_MOESM1_ESM.pdf-63-ACTB
Genes (39): ACTN4, AKAP8, ARID1A, ATMIN, BACH1, BACH2, BARHL2, BATF3, BCL10, BCL11B, BCL6B, BHLHA15, BHLHE40, CARF, CBX5, CEBPB, CGGBP1, CIC, CLOCK, CNOT1, CREBBP, CREBRF, CTBP2, CTCF, CTCFL, CTDP1, CUX1, CXXC5, DACT1, DCAF1, DCAF13, DGKQ, DHX33, DNMT3A, DOT1L, E2F1, E2F8, EBF1, EGR1

Column: 13148_2024_1656_MOESM1_ESM.pdf-63-EIF4E
Genes (39): ELF1, ELK4, ETS2, ETV4, FHL2, FIZ1, FLT3, FOSL1, FOXA2, FOXB2, FOXC1, FOXD4L5, FOXE1, FOXF2, FOXO3, GATA5, GBX1, GSC2, GTF2I, GTF2IRD2, GTF2IRD2B, HBP1, HDAC4, HDGF, HES3, HIF1AN, HIPK2, HIVEP1, HMGB1, HOXC10, HOXC8, HSF1, ID2, INSM1, IRX3, JUND, KAT2A, KCNIP3, KLF13

Column: 13148_2024_1656_MOESM1_ESM.pdf-63-KLF15
Genes (39): KLF16, KLF7, LCOR, LMO2, LMX1B, MAD2L2, MAFA, MDFIC, MECP2, MEIS3, MIXL1, MXD1, MXD4, MXI1, MYBL2, MYCL, NCOA2, NCOA6, NEUROG2, NFATC1, NFIB, NFIC, NPAS3, NR1D2, NRF1, NRIP1, NUCKS1, PAX2, PITX1, PKNOX1, PLAG1, POU2F1, POU2F3, POU3F3, PPARD, PPARG, PRDM15, PRDM4, RBX1

Column: 13148_2024_1656_MOESM1_ESM.pdf-63-RFX1
Genes (39): RFX2, RFX5, RFXANK, RREB1, RXRA, RXRB, SALL1, SALL3, SETD3, SIM2, SIX5, SKI, SLC2A4RG, SMAD1, SMAD2, SNAI3, SOX1, SOX10, SOX18, SOX8, SP1, SP3, SP4, SPEN, SREBF1, STAT3, STAT5B, SUB1, TBX2, TCERG1, TCF12, TCF4, TCF7L2, TCFL5, TEAD3, TEAD4, TFAP2E, TFAP4, TFEB

Column: 13148_2024_1656_MOESM1_ESM.pdf-63-TFEC
Genes (39): TGIF2, THAP11, TLE4, TPRX1, TRIM24, TXLNG, UBXN7, UNCX, USF2, WFS1, XBP1, YWHAZ, YY1, ZBTB1, ZBTB14, ZBTB18, ZBTB2, ZBTB20, ZBTB25, ZBTB4, ZBTB48, ZBTB7A, ZFHX3, ZFP62, ZFPM2, ZNF107, ZNF182, ZNF316, ZNF322, ZNF337, ZNF362, ZNF391, ZNF395, ZNF423, ZNF48, ZNF496, ZNF516, ZNF521, ZNF524

Column: 13148_2024_1656_MOESM1_ESM.pdf-63-ZNF568
Genes (18): ZNF574, ZNF596, ZNF615, ZNF618, ZNF627, ZNF658, ZNF689, ZNF691, ZNF703, ZNF775, ZNF829, ZNF837, ZNF84, ZNF845, ZNF880, ZNHIT3, ZSCAN10, ZSCAN26

Column: 13148_2024_1656_MOESM1_ESM.pdf-64-ADAM18
Genes (13): ADAM2, ADAM32, ADAM9, ADGRA2, ADRB3, AP3M2, ASH2L, ASL, BAG4, CCL24, CCL26, CEBPB, CHRNA6

Column: 13148_2024_1656_MOESM1_ESM.pdf-64-CHRNB3
Genes (14): CRCP, DDHD2, DKK4, DTX2, EIF4EBP1, ERLIN2, ERV3-1, ETDA, FNTA, GINS4, GOLGA7, GOT1L1, GPAT4, GTF2IRD2B

Column: 13148_2024_1656_MOESM1_ESM.pdf-64-GUSB
Genes (14): HGSNAT, HSPB1, HTRA4, IDO1, IDO2, IKBKB, KAT6A, KCNU1, LETM2, LSM1, MDH2, MMP23B, NKX6-3, NSD3

Column: 13148_2024_1656_MOESM1_ESM.pdf-64-PLAT
Genes (14): PLEKHA2, PLPBP, PLPP5, POLB, POM121C, POMK, POR, POTEA, RAB11FIP1, RCC1L, RHBDD2, RNF170, SFRP1, SLC20A2

Column: 13148_2024_1656_MOESM1_ESM.pdf-64-SMIM19
Genes (14): SPDYE16, SPDYE5, SRRM3, SSC4D, STYXL1, TACC1, TCIM, THAP1, TM2D2, TMEM120A, TMEM191B, UPK3B, VKORC1L1, YWHAG

Column: 13148_2024_1656_MOESM1_ESM.pdf-64-ZC3H11B
Genes (12): ZNF107, ZNF117, ZNF138, ZNF273, ZNF679, ZNF680, ZNF703, ZNF727, ZNF735, ZNF736, ZNF92, ZP3
